Paper: PMC3164604
Source: Rummagene, which extracts columns of genes from supplementary tables. Genes are given as human symbols even where the study used another organism, and not in the table's order.

Column: 2043-9113-1-11.nxml--Symbol
Caption: we further compared the genes selected by BMI and the biomarkers from original literature [1**3**]  Top 10 genes selected by BMIEGR1KPNA1MAP2K4RPL23AP13IL13RA1ADH6TXNGSDMB-ARAP1
Genes (8): ARAP1, KPNA1, IL13RA1, GSDMB, MAP2K4, TXN, ADH6, EGR1
